Paper: PMC13577295
Gene lists read by software from the paper's tables and supplementary files (Rummagene). Names were converted to human gene symbols, whatever the organism studied; row order is not kept.

Column: KGMI_A_2726639_SM2483.docx-10-Configuration
Genes (8): C9, C6, C3, C5, C7, C2, C12orf57, C4A

Column: KGMI_A_2726639_SM2483.docx-11-Configuration
Genes (5): C9, C2, C4A, C6, C5

Column: KGMI_A_2726639_SM2483.docx-11-Configuration_1
Genes (6): C5, C12orf57, C2, C4A, C9, C7
